Paper: PMC12067285
Source: Rummagene, which extracts columns of genes from supplementary tables. Genes are given as human symbols even where the study used another organism, and not in the table's order.

Column: pnas.2424634122.sd04.xlsx-Dataset_S4-Dataset_S4_Genes_encoded_on_N-HT1
Genes (97): HECA, SMURF2, LGR6, ZBTB41, TNNT2, GPR37L1, C4BPB, CEP95, PGR, REPS1, IL10, ADORA1, TRAF3IP3, KIF14, CRB1, ARHGAP42, CCDC28A, ECT2L, MYOG, HHAT, NHSL1, LHX9, IL19, PIGR, TRIM22, TNFAIP3, NR5A2, G0S2, RABIF, C4BPA, IPO9, LPGAT1, FCMR, PTPN7, FASTKD3, RNPEP, HEBP2, NEK2, YOD1, ADIPOR1, CYB5R1, DTL, GPR137C, TIMM17A, KIF21B, GPR25, TNNI1, F13B, INTS7, MYBPH, ELF3, SLC30A1, DYRK3, ASPM, ABRACL, DENND1B, ZNF281, PPP1R12B, TMEM183A, CITED2, CD34, IL24, RCOR3, SYT14, TXNDC16, ARFGEF3, FAM133B, KDM5B, CSRP1, PPFIA4, ADCY2, CAMK1G, SYT2, KCNH1, CHI3L1, PFKFB2, IRF6, NAV1, CAMSAP2, HSD11B1, DDX59, CD55, CACNA1S, PKP1, FCAMR, CNTN5, IL20, SERTAD4, PERP, CFHR5, ERO1A, LAD1, PLXNA2, TXLNB, UTP25, TRAF5, LAMB3

Column: pnas.2424634122.sd05.xlsx-Dataset_S5-Unnamed_7
Genes (91): TRAF5, CACNA1S, ABRACL, NAV1, CYB5R1, F13B, IL10, KIF21B, HECA, YOD1, DENND1B, TXLNB, CFHR5, ADORA1, ADCY2, GPR137C, TNFAIP3, SYT14, PPFIA4, ZBTB41, CNTN5, LAD1, PFKFB2, TXNDC16, GPR37L1, LAMB3, RNPEP, C4BPA, UTP25, LHX9, INTS7, LPGAT1, ARHGAP42, TNNI1, MYOG, HHAT, RABIF, CHI3L1, ADIPOR1, FASTKD3, MYBPH, ZNF281, IL24, SMURF2, IPO9, ELF3, CITED2, PGR, IL20, PIGR, NHSL1, PLXNA2, ERO1A, KDM5B, PTPN7, CCDC28A, CD34, DDX59, TMEM183A, TIMM17A, PERP, TNNT2, CAMK1G, FCAMR, CD55, FAM133B, IRF6, DYRK3, HEBP2, HSD11B1, KCNH1, C4BPB, LGR6, RCOR3, TRAF3IP3, SERTAD4, SYT2, NR5A2, KIF14, ASPM, DTL, ECT2L, TRIM22, CSRP1, FCMR, CRB1, ARFGEF3, IL19, PPP1R12B, CAMSAP2, G0S2
